Gene lists read by software from the paper's tables and supplementary files (Rummagene). Names were converted to human gene symbols, whatever the organism studied; row order is not kept.

Genes (16): SYCP2 ZFHX3 CTCF WAPL CDCA5 CHD6 POGZ ZGPAT MDC1 MCM3 BTBD7 SGO1 CENPU SYCP3 SYCP1 ZFHX4
Column: EMS85131.nxml--Protein
Caption: the hydrogen bond between the hydroxyl group of CTCF Y226 and D326 of SA2 (**Extended Data Table 2**)  Quantification of peptide arrays.Three independent experiments were done with consistency. Peptide spot signal intensities were correlated to the Kd of CTCF wild-type thus yielding a semi-quantitative binding assay71. Data points are indicated as means ± standard deviationCTCFWAPLCDCA5SGO1MCM3POGZSYCP1SYCP2SYCP3SCC1SCC2BTBD7CENPUZGPATZFHX4ZFHX3MDC1CHD6TFIIH

Paper: PMC7035113
